Paper: PMC9391397 (part 5 of 10)
Gene lists read by software from the paper's tables and supplementary files (Rummagene). Names were converted to human gene symbols, whatever the organism studied; row order is not kept.

Column: 41536_2022_237_MOESM11_ESM.xlsx-ECs_angiogenic-gene
Caption: For scRNAseq analysis, we performed enzymatic dissociation of 9**4**  Supplementary data 4
Genes (798): FRMD4B, GPRC5B, TNFRSF1A, ACTR3, KCNE3, LRRC42, PALM, NOS3, MTSS2, JUP, ANKRD11, LYPLA1, PLEKHM1, DHX37, YTHDF2, PLCB1, PSMA3, UQCRFS1, VAPB, KIF1B, AQP1, GDI1, SEMA6A, DNMT3A, PROCR, RTN4, LDB2, VIM, PGLS, RALB, CD36, SLC60A1, RPL12, AIF1L, ABHD17B, PPP2R2A, PLEKHO1, PHB1, PTRH2, ACTR1A, TBC1D4, SHE, PECAM1, SDC3, CMKLR2, EHD3, RPS25, ROCK2, AMY1A, SLC25A17, RPL27A, ETS1, DSTN, INCENP, UHRF1, PCDH1, AP1S2, S100A13, TEK, ABRACL, QPCT, ZNF706, BAZ1B, RCSD1, FABP5, RPL32, RPS27A, NME2, NASP, MT-ND4L, RPS27, RNF122, SERTAD2, EIF1AX, LPAR6, NRK, IFT20, FLT1, ETNK1, CYBA, ITGA6, MT-ND6, FRZB, LMCD1, BTF3L4, PCDHGC3, CMTM8, TBC1D1, KIT, NET1, ENG, CD9, APP, EXOC3L1, RPL19, WFDC1, WASL, ILF2, BSG, ATP1A1, AIMP2, CLDN5, BZW2, DPYSL2, FGD4, HMGB1, KIAA0319L, RPL6, NAA40, CD63, KIAA0513, RPL14, MCAM, POMP, FLNB, RPL21, RPS13, ATOX1, KLHL4, CTTNBP2NL, RAB11A, CAPZB, MICOS10, CHD7, STAB1, SMAD5, RPL3, MAN1A1, SET, TOMM22, TCF15, ARL1, CRLF1, ELK3, DIAPH2, TMED5, GARRE1, CCT5, TSPAN6, FANCD2, ZNF593, PHLDB2, MED6, CYB5B, RAB3IL1, SHROOM4, RPS23, HSP90AB1, PPID, RPL30, RPS3, TMSB4X, LIMD1, ARHGAP26, CLIC2, NCAN, CDK17, RILPL1, MYL12B, ODC1, RASSF3, DNASE1L3, HSPG2, DST, COX7C, PDCD5, PLEKHA1, YWHAZ, PIEZO2, SSBP1, PPP2R5A, DLL4, NPM1, PREX2, TERF2IP, FYN, ITGB1, HSPB9, QKI, WDR91, YWHAQ, KLHL6, CSGALNACT1, KITLG, LYAR, TSPAN18, SH3GL1, NAP1L1, KCNJ2, ARHGAP21, IQSEC1, PCNA, ATP5MC3, NPTX2, PRSS23, PTPRG, CEP70, UCHL3, SOX18, KANK3, RCAN1, NR4A3, HNRNPU, SPTBN1, NPTN, TMSB15B, GLO1, LUZP1, CR1L, GYPC, ACVRL1, MAPK4, PXDC1, MYH9, JPH1, ARHGAP18, SRSF3, TANC1, FLT4, CPE, RASGRP3, TLNRD1, MARCKS, YWHAH, HYAL2, APLNR, HOXA5, H2AZ1, GNB1, MALL, SPTLC2, RPL15, CCT7, GALNT18, BTBD3, TEAD4, S1PR1, PTPRB, RPS28, CNN3, DLGAP4, COX17, HDLBP, MARCKSL1, RASSF9, CD2AP, TSPAN13, SMARCE1, TRA2B, TJP1, AP2M1, RAMP2, RAB7A, SOX17, PAK2, CCDC85A, PEF1, TMEM37, URM1, APC, C9orf85, RASSF1, EPB41L4A, MECOM, RPL37A, NAP1L4, RAMP3, RAB2A, SEC14L1, MARK3, C1orf21, CAST, NRP1, COL4A2, STMN1, RGL1, RNF13, CA8, MAGOH, BAHCC1, YWHAE, JARID2, C1D, FZD6, MT-ND2, TIAM2, SMARCA5, SMS, RPS7, MAFB, NUDT14, HEY1, HOOK3, FERMT2, PPA1, MGLL, RPS14, TM4SF18, CDKL5, MT-CO1, SVIL, CAVIN2, SMAD1, ESM1, PVALB, STAB2, ASAP1, TPD52L2, NCKAP1, DENND2A, SFT2D1, RPL35A, CGNL1, SACS, NOL9, TPM3, LAPTM4A, CAVIN1, ADAMTS9, IPO5, CLIC4, DEGS1, WDR1, VDAC2, RPL23, GNG2, COL4A1, TOMM7, EHD2, CCT8, PRKAR2A, LMO2, HHEX, RHOJ, THAP5, ATP1B3, EEF1D, ACER3, NUDT16L1, HOXA7, ARHGAP27, PHAX, DLL1, ARHGEF12, ARPC4, ATP1B1, KPNB1, CORO2B, BTG2, MT-ND3, RASSF2, CDC42BPB, MOB4, NUCLEOLIN, HSBP1, DBI, LTO1, FKBP1A, RPL22, MEF2D, PSMB1, NPL, EOGT, DYNLT1, SYTL4, KLHL36, ENAH, ATP5F1B, SUB1, N4BP3, MEOX2, MT-ND4, DIPK2B, CCND1, MMP15, ANXA5, BID, TMEM9B, SYNE2, CYCS, ABCG2, ATP6V1G1, FLRT2, HES4, SLC25A6, EGFL7, JCAD, MYL12A, UACA, DBX2, NTMT1, PCDH17, APLN, NCBP2, DAG1, OAZ2, ADSS2, PSMB7, SPAG9, PKP4, HNRNPA3, SASH1, HM13, DAAM1, GNG5, EIF4G2, RAB12, MAPRE1, TGFBR2, ATP6V1E1, NUDT1, CEP85L, FZD4, UQCR10, EFNB2, RAC1, TBCA, GJA4, PCDH19, DDX47, SRI, ERO1A, EEF1B2, TGM2, SFPQ, RGS3, CD320, RPL13, LIMA1, ATP5MJ, IGFBP2, GASK1B, CSNK1A1, KTN1, PALD1, MRAS, FGD5, SGK1, RPL7L1, PRCP, ARL15, FAM171A1, MZT1, MRPS21, RPL5, MVB12B, CD248, FOXO1, MT-ATP6, PTPRM, RGS2, PTCHD1, MACF1, UPP1, GJA1, BAIAP2, MTPN, VGLL4, ANXA6, CARHSP1, SRGAP1, MAST4, ARHGEF3, RAB1B, RPL11, TNFRSF1B, GNAI2, DUSP6, DYNC1H1, CDA, CDKL2, ARPC2, NDUFB4, THYN1, LTBP2, MCF2L, TMEM50A, ARHGAP40, LRRC8C, LBR, NR5A2, ATP6V0A1, ELL, FUS, GXYLT1, CKB, SRSF7, RBMXL1, TAX1BP3, RALGPS2, THBS4, SEMA3G, TRIO, RTF2, MT-CO2, RARRES2, TUBAL3, PHACTR2, RPL27, PLK2, REPS1, KARS1, RPL18A, RPL31, MICALL1, CAPN11, ADAMTS1, SLCO2A1, NDUFAB1, SH3KBP1, ITGA9, ARL5B, RAPGEF1, SNRPD1, ADAM10, CD276, NDUFA8, SIK1, TNFAIP2, DTNBP1, PRKAR1B, RARRES1, IDH2, TCF3, RASAL2, RAB10, RPS19, ADGRL2, PELO, HDAC2, RPS21, RPL17, TSC22D1, AOPEP, CD200, PSMB4, TDRP, CD99, PACSIN2, HOXB7, RHOB, PPFIBP1, TMEM132A, PLXND1, MBNL3, ARHGAP17, GJA5, APLP2, RPL39L, ELOVL7, ERLIN2, TMEM223, ELMO1, ID1, CAPZA1, PRNP, SULF2, WWTR1, ZEB1, CPNE2, THOC7, GRK3, SH3TC1, RALBP1, ZC3H13, TUBB6, MYCT1, PODXL, EIF2S2, DYNC1LI1, RPL22L1, TJP2, JAG2, LFNG, BCAP29, KLF2, LPAR4, ARHGEF7, HS3ST1, BLMH, ARHGDIA, BTG1, DLK1, TUBB2A, RPL9, MT-ND1, ALYREF, ITM2B, SPPL3, PSMA6, PPP2R2B, UQCRHL, FCHO2, UBE2E1, SLK, APBB2, RPL35, MCTS1, LYVE1, RPL38, COMMD1, UNC5B, RPS8, RPL24, MSN, ITSN2, CALCRL, NOTCH1, PSMA7, JAGN1, FLI1, RAN, CD81, TNFAIP1, HOXA6, CHMP4B, CAB39, RPS6, BCL6, CTTN, RPL7A, CD151, LIFR, CSRP1, AP3S2, PPIA, IL33R, AP2S1, PALMD, RNF130, COX7A2, PSMD12, ANPEP, POLR2E, VAMP3, SPOPL, RAP1B, TCIM, TIMP2, SEMA6D, RD3L, IPO7, HERC2, CXCR4, DUSP1, AHR, GALNT1, WWC3, PPIG, GTF2F2, TGFB1I1, TSPAN12, TMEM63C, RAB5C, DOCK1, SYNCRIP, HOXB8, KDR, COPS9, CDC42, ST6GAL1, EPHB1, CCNG2, GLRX5, DRAM2, PFKP, JMJD1C, PDGFB, AFDN, NIBAN1, AFAP1L1, CYFIP1, CD34, MYO1A, TNFSF10, MAP7D3, RPS11, RPL10A, CLSTN1, RPL36, SLC25A3, UBE2Q1, RBM18, RHOA, ARGLU1, COTL1, SOX4, CDH5, SLCO2B1, ZNF521, CTNNBIP1, MT-CYB, HDAC7, RPL8, ARHGAP29, ADGRG6, TRIB2, NOVA1, GPRC5C, ERG, DDX5, PHLDA2, TFPI, NIPA1, SNU13, MRC1, RFTN2, MRPL13, ARPC3, RCBTB1, ACTR6, PNN, LMNB1, ACTB, SNRPE, SNRPN, TCN2, RAPGEF3, PLEKHG1, EBF3, TIMM17B, CAV2, PLEKHG5, FANCL, DOCK9, CALM1, TFPI2, NEK6, TUBA1A, IL6ST, RPL34, TMEM204, HAPLN3, CAPN15, MAFF, EIF3I, CCDC88C, RPS26, F2RL2, NOP56, PDGFA, DENR, APOLD1, FNIP2, SORBS2, COMMD2, OSBPL9, MT-CO3, DGKZ, COX7B, ECE1, TOX2, PACSIN3, COX5A, TRIM71, HS6ST1, RPS15, RANBP1, POR, JPT1, ATF3, UBA52, CP, EGFL6, ADGRL4, ARAP3, ACOT7, PGF, MT-ND5, FILIP1, ETS2, SDCBP, LAMA4, ATP5F1D, DNAJC2, SNRPD3, AZIN1, ARPP19, PARVG, RPLP2, GRK4, JUN, FGR, TPM2, SH3BGRL3, MTSS1, VWF, RPS24, TMEM135, ADGRG1, ARHGEF9, UBE2N, MMD, RPS2, FSCN1, GNAQ, SWAP70, UCHL1

Column: 41536_2022_237_MOESM11_ESM.xlsx-ECs_liver_sinusoidal-gene
Caption: For scRNAseq analysis, we performed enzymatic dissociation of 9**4**  Supplementary data 4
Genes (887): RPL11, TMSB4X, GDI1, CLDN5, CFAP20, VWF, CTBP1, SUPT5H, FBLIM1, RAB10, RANBP1, GLRX5, PTPRB, RAB3IL1, PCNA, ABHD17A, PSMA7, TCN2, NOL9, ABCD4, SRSF2, PGAM1, PHB1, VAPB, RPL29, RPS14, MRPL51, RAMP2, PDIA5, DUSP6, RPL32, MRPL9, KLHL36, PHLDA2, SEC14L1, SMARCA5, PSMB4, TRIB2, PLK2, RPL10A, MAPRE1, CYTH1, POLR2C, ZNF593, KPNA2, URM1, EIF3I, RPS17, DNAJA1, LY6E, PPIA, RHOB, CTSB, PACC1, SNRPD3, RPL12, JPT1, MYO1C, PSMD2, HAPLN3, RPL3, ACOT7, RPL21, SERP1, MRPS12, GLS2, MRTO4, RASGRP3, RELN, ADAM9, RPL24, TAF13, CNN2, UGT8, PGLS, HEXB, PPP2R5A, PPP1CA, IGFBP5, SPTBN1, DYNC1H1, FYN, LAMP2, MRPL43, UQCR10, RARRES2, ALDOC, SLC18A2, OAZ2, EIF1AX, EI24, CSTA, TCIM, CLTC, ZNF521, MRPL17, RALBP1, ME1, POMP, MBNL3, SPTLC2, CORO2B, BIRC5, COMMD3, PDLIM1, PFDN5, MT-ND1, SLC25A3, CCT8, RHOJ, FGD5, MYL12B, COX5A, ELOF1, LEPROT, ARHGAP27, MT-ND5, SMAD6, GNG5, PGRMC1, SPDL1, RPS11, F2RL2, PSMB6, IPO7, HEXA, BTG1, RAB5C, GYPC, LRRC8A, OSBPL5, ERG, GSTA3, UPP1, FERMT2, CALM1, ARAP3, TOMM40L, CAPZA1, NUDT21, COX6C, DSTN, SGSH, CARHSP1, APLP2, APLNR, CD82, STOM, FCHO2, BMP2K, CAB39, ASAP1, PLXND1, COX17, BTF3L4, MRPL35, TTYH2, LGMN, DBI, NUCB2, OTUB1, NUDT14, SHE, RTF2, RPL6, RPL13, NME2, UBE2N, CD248, CAVIN2, PLCB1, CCDC25, RPL27A, YWHAB, PSMC5, MICOS13, RCSD1, SNX2, MRPL23, MAD1L1, LTA4H, NDUFA8, NFKBIZ, HHEX, RPL14, GOT1, GNAI2, MARK3, COX4I1, AP2S1, WWC3, MT-ND4L, LIFR, PPP1R13B, ARPC4, GINM1, RPL22L1, NIP7, PHACTR2, HDLBP, TMEM258, MDH1, TNFRSF1B, WDR91, RNF13, TBC1D4, CLIC2, SRSF1, RHOA, GALK2, DESI1, ADAM10, MEA1, RPS7, HTD2, CHLSN, MGST3, RAN, RAB27A, ENDOG, MIF, RPS21, TIMM10, CCZ1, CAVIN1, FLNB, ARHGEF12, RPS26, NOS3, MT-CO3, PCNT, CNN3, PSMA5, PSMB7, ETS2, MRPS21, RPL18A, GPC4, SMARCE1, ATP5PF, MT-ND6, LPAR6, ATP5F1B, KCNE3, SH3GL1, PIGBOS1, PREX2, CLTA, NR2F2, KIAA0319L, ACE, RALB, ARHGDIA, NDFIP1, LSM6, BSG, PSMD13, PALM, PPFIBP1, TIMM17B, CR1L, TMED5, S1PR1, RPL26L1, DDX47, EDNRB, LFNG, TFPI2, HSPG2, FAM135A, EZH2, GRB10, RPS2, DYNC1LI1, RPLP2, LAMTOR2, RHBG, PPP2R2A, UBE2L3, NR3C2, PRAG1, GRTP1, LIPT2, AKR1A1, KPNB1, ANPEP, LMO2, HPGD, NPM1, DENR, AK1, RAB11B, PLA2R1, NPM3, TPD52L2, POLR2L, ELK3, GATA4, PLAC8, PKP4, TPM2, MEF2D, RPL37A, PFDN6, GJA4, TSPAN6, TBK1, ATP5MC3, GRN, AIMP1, TNFSF10, SHROOM2, TMEM26, HIPK2, PYGB, RPL31, EGFL7, MT-ATP6, RGS3, TRA2B, SNX17, MANF, BBIP1, SLC12A7, SVIL, FLI1, CALCRL, PPP1CC, RD3L, PSMA6, NINJ1, CCDC85C, ARPC2, CDH5, TOMM6, IGFBP2, COX7A2, TXNDC5, EIF3G, ZFYVE21, SRGAP1, ATP5MK, PFKP, ELOVL7, CANX, H2AZ1, NOP56, QSOX1, SNX5, CTTN, RPS29, RBBP4, ATP6V0C, MRPL27, DAAM1, GOLM1, TM4SF18, ZFPM1, GRK3, IL33R, USP1, UQCRHL, PPID, RPL37, DLGAP4, PODXL, EIF3A, ROMO1, MT-CYB, POLE4, MRAS, RAP1B, IL31RA, KTN1, PFN2, KARS1, ARHGAP29, TGM2, COL13A1, NUCLEOLIN, SYNCRIP, RPL39L, TPP1, REPS1, PRRC2C, MYCT1, LBR, WFDC1, NAP1L1, CD99, NDUFB7, CD63, CCT7, SLC16A1, POLR1D, SNRPN, CTSV, PTCHD1, TCP1, PDIA3, FOXO1, MT-ATP8, DUT, RNF213, KLF2, AP3S2, SLC35D4, RAPGEF3, TUBA1B, LUZP1, TEAD4, MT-CO1, RPL36AL, TIMM13, MMD, RBM19, RPS12, TNFRSF1A, SUB1, ITM2A, ARHGEF9, INPP5A, MSN, NOTCH1, CFD, CCT5, ARPP19, SYAP1, TIMMDC1, APOLD1, SNRPD1, SNU13, CHCHD10, SH3BGRL3, PRELID1, ACTR3, UHRF1, FAM107B, IL6ST, RPL23A, EHD3, IDH3A, TMEM9B, RAB12, KDR, HES4, SHROOM4, TUBA3E, NDUFB2, BLVRA, CHD7, SLC44A1, RPS13, DOCK1, BOK, GSTM3, HADHA, C1D, UBA52, COPS9, SRSF7, MARCKSL1, BZW2, MTMR8, RNASEK, RPL30, BLMH, NUDT1, MEF2C, RILPL1, NUP50, NRK, OST4, RAB2A, EIF4G2, MGAT4A, EXOC4, ACAD11, PACSIN2, GPATCH4, CLPTM1L, MYO7A, MTPN, SNRPE, TMEM223, FGR, APC, CEMIP, LMNB1, TNS1, TM9SF3, SOX17, ENY2, EPHB1, ATP5F1D, TRIM25, TPM3, KIF1B, RPS24, AP2A2, PTBP1, TNFAIP1, APLN, SORBS2, MMP15, TCERG1, ATP5MJ, RPL23, GNAI3, YWHAZ, F8, BYSL, GNL3, YWHAE, RBX1, NPL, PROCR, HNRNPA3, CKS1B, PTP4A2, CDC42BPB, PACRG, CDC42, HSP90AB1, CD34, SNX8, EIF4A2, SEMA6A, GFOD2, UQCR11, RAMP3, FNBP1, RPS15, RGS2, SF3B6, SERINC3, EEF1B2, TEK, CYBA, FAR1, DNASE1L3, NOP58, PECAM1, TGFBR2, DHX37, DHODH, MICOS10, KLHL4, MEIS2, PELO, HSBP1, RPL36, SH3TC1, ELP1, IMPDH2, FAM167B, SELENOT, MCM6, KANK3, EIF3L, SEPTIN10, SET, PDIA4, HYPK, RPL38, FRZB, SSBP1, MYL12A, STAB1, ADSS2, HMGN4, SYNGR2, PSMA3, RPL7A, RPS27A, HOXA4, GXYLT1, EXOC3L1, PFDN1, SLC16A9, GLO1, RGL1, AQP3, RAB1B, RPS10, CCNI, VAMP3, NSG2, EOGT, MDH2, RARRES1, ANKRD11, DUSP1, RPL34, CCT6A, ADD3, IPO11, CHURC1, HLX, CD276, DKC1, COMMD1, TMEM37, ATOX1, EEPD1, VGLL4, MRC1, MCUR1, XPO7, DIPK2B, STK17A, NDUFB8, IL13RA2, MRPL12, PSMD3, SDCBP, ARHGAP40, CD151, SASH1, EIF3B, MAP7D3, ITSN1, AIMP2, MRPL28, NPTN, CD200, TPPP, COX7C, ATP5ME, SLC25A22, FLT4, CCDC88C, DRAM2, PLA2G7, MGLL, FKBP1A, YAF2, SH3KBP1, POLE2, SMARCD2, RAB3B, RPS8, ADGRL4, HOXA5, CAPN15, RPS25, DOCK4, NHERF2, MCRS1, SOX18, TSC22D4, SLC25A6, ERO1A, BCL2L10, ALDH9A1, PFDN2, LMCD1, IPO5, ATP1A1, PTTG1IP, PELI3, CALM2, TSPAN12, TESC, SOCS3, STEAP4, MND1, TALDO1, STRN, POLR2K, KRIT1, GJA5, MT-ND2, MT-ND3, NDUFAB1, NDUFB4, AHR, HMCES, EMID1, RPSA2, GPI, PALD1, EIF5A2, PHLDB2, COLEC12, ACVRL1, UBE2C, COXFA4, AP2M1, RNF130, COX7B, HINT2, BCAP31, ACER3, INCENP, SNX12, COX6A1, CDC42SE1, SFXN1, PDE4B, UACA, COMMD4, CDCA7L, RFC5, DENND2A, CDA, SLC35A1, PRCP, SMIM7, HDAC7, CNIH1, MAST4, PSMD12, ARHGAP26, UGP2, PDCD5, NDUFS6, ECE1, SLIRP, THYN1, NDUFA13, TIMM44, CXXC5, SH3BP5, LRRK2, RPS28, PLEKHO1, AQP1, SNRPF, NR5A2, MT-ND4, AFAP1L1, GCLM, SMDT1, TUBB4B, CLNS1A, ARHGAP25, NOVA1, SRSF6, HM13, XRCC3, YWHAQ, SRI, NDUFC2, ITGB1, ABHD17B, RPL22, ELOVL5, FHL1, CEP85L, ATP5PD, HELLS, WWP1, DLL4, PLSCR1, LDB2, TMEM268, MALL, BRD7, TIMM8A, CITED4, CD9, MTSS1, TSC22D1, HMGB1, JUP, IGF2BP3, MRPL18, MECOM, CD81, IL1R1, TKT, HYOU1, SEPTIN8, PLAC8L1, RPL17, RTN4, JCAD, SLCO2A1, ASCC1, MTFP1, OIT3, GPRC5C, NUDT16L1, RPL35, RPS27L, RPS27, PSMB2, KIAA0513, MRPS24, STAB2, CYCS, FAHD2A, MACF1, TMEM204, FLT1, ARHGAP45, PMP22, MBD3, SMTN, JAGN1, RPL19, DAB2, IGF1R, SSB, LDHA, RPS23, CNOT9, GCC2, CHCHD1, THOC7, RAB7A, RCAN1, SMC4, ENG, SNX20, ZDHHC9, GSPT2, UQCRFS1, ZNF704, POR, RUFY3, ACTR6, RPL9, STOML2, FAU, CTTNBP2NL, CREM, SMC2, CD47, TMCO1, CAPN11, ACTB, ATP5MF, ACTR2, H2AZ2, SFT2D1, NDUFA5, TLNRD1, RBM18, ELAVL1, ABRACL, UBE2V1, AHCY, S100A13, CD320, ARPC3, CPE, RPL5, CA8, HS6ST1, MAPK4, RPS6, RPLP1, RPL35A, FES, SNAP23, PCDHGC3, ADGRG1, ETS1, BMP6, MCTS1, COTL1, ACVR1, ATP6V1G1, TUBG1, PNRC1, C1orf21, COX5B, RPL15, CD2AP, TOMM7, RASSF3, ID1, FTSJ3, PLPP3, PTPRM, AUP1, ATP6V0A1, ITSN2, RPL27, DDX5, RPS19, MT-CO2, PDLIM5, CSNK2A1, IFNGR1

Column: 41536_2022_237_MOESM11_ESM.xlsx-ECs_lymphatic-gene
Caption: For scRNAseq analysis, we performed enzymatic dissociation of 9**4**  Supplementary data 4
Genes (583): GULP1, ELK3, CXXC5, PANK2, TBX1, PFDN6, DBNDD2, SH3BP2, RPL9, GXYLT1, HSD11B1L, RGL1, ELOVL7, CD99, NIBAN1, RIMBP2, PLXND1, WASF2, TMEM204, CTTN, RPS19, RGS2, PDE7B, KCNE3, ZMYND8, BTG1, APCDD1, TJP1, STOX2, GFUS, SSBP1, CETN1, PARD6G, FAAH2, RPL22L1, PGM5, SEMA7A, MAPK11, NDUFB4, MRPS5, LRRC3B, ABCB8, APC, MTMR2, ELMO1, RPS3, DRAM2, B4GALT4, TFPI2, EFNB2, SNTB2, CYBA, GSAP, PRRG1, FMN1, MYO1D, SDF2, FEZ1, MAFF, AFAP1L1, SIK3, EPB41L1, SNX11, CHMP4B, RAB11A, SLC61A1, APLP2, ZFPM2, TMEM39B, RARRES2, USP31, EDIL3, TPP1, CSGALNACT1, ABCA1, CFD, WASF3, CECR2, NR1H3, ACTN2, RAB3B, CHST15, RHOJ, ZC3H13, CMKLR2, EOGT, SMYD2, MAFB, MICALL1, TGFBR2, HSPG2, PPP3R1, MT-CO2, S100A13, ITPR2, ADPRH, DYNLT3, NDRG1, ASB9, PPP2R5A, PECAM1, GPRC5C, SEMA6A, MT-ND4, AFDN, WNK1, VAPB, ITGA9, RPL10A, DSP, SEPTIN10, MT-CO1, PPT1, GPRC5B, AQP1, TEAD1, GEMIN8, ENY2, GTF3A, GYPC, MT-ND1, MED13L, VRK2, HYAL2, DOCK9, CXCR4, IGF2, BSG, ARID4A, IKBKB, JAGN1, NEK6, GALNT1, AMACR, HSBP1, B2M, PXK, LGMN, TCN2, RCBTB1, FILIP1, PROX1, TMEM37, HS6ST2, PIK3C2A, FOXC2, INHBB, UNC5B, C1orf115, ELAPOR2, EBF3, LMBR1, BTBD6, PRKAG2, ARHGAP27, TATDN3, ZHX1, ZNF276, PLXDC2, ARL4A, APBA1, REEP1, SHROOM4, SH3TC1, FGD5, MAP4K5, RALB, ANGPT2, TMSB4X, DENND10, RELN, MYCT1, SLC16A7, GDF10, SNAI1, GDF2, UBA52, PRSS23, HOXA5, DUSP23, ICA1, DIPK2B, ASPNAT, FAM171A1, MAN1C1, CAPZA1, STXBP6, PTPRB, FLI1, CDH5, ARAP3, MARCKSL1, MRAS, LYN, RPS11, HM13, VAV3, KMT2D, CTNNBIP1, MT-ATP8, GPX3, SNCAIP, ST7L, DDX5, ABHD14B, GORAB, FCHO2, C1orf21, MDFIC, TIAM2, FKBP1A, TNKS2, OAF, HHEX, PPP3CA, FOXO1, HAPLN3, CP, MT-ND2, HAPSTR1, CCDC85A, VSTM4, STAB2, CTSA, TAL1, ZNHIT3, SMAD1, PCDHGC3, RPL36AL, TAF5, ABHD17A, SCAP, GJA4, YIPF3, TGFB1I1, ARPC4, NPC2, ACER3, MAPKAPK3, CHCHD10, CDK17, CLSTN1, SKAP2, PRCP, RAMP2, LMBRD2, FOXRED1, HOXA9, RPL12, S1PR1, PARN, TMEM223, MT-ND4L, YWHAZ, MICOS10, HOXA4, AP1S2, ZBED1, AZIN1, CABP2, TNFAIP2, BRI3BP, HELZ, KANK3, TLCD1, TCF7L2, MT-CYB, WSB1, FOXP1, NCKAP1, MTMR8, LYVE1, PLCE1, HMCES, SNTG1, VWF, LTBP2, NTMT1, DDTL, CPE, EMID1, HS3ST1, SF3A2, RMDN1, HOXD8, TGIF1, DAG1, COTL1, EXOC3, CCDC125, SH3GL1, MVB12B, DAAM1, RAB3IL1, MRC1, PALMD, PIEZO2, SPSB4, ZNF839, MYO9A, PDLIM1, SRXN1, CALCRL, MICAL2, NDUFB1, ERG, KLF13, DISC1, TIE1, NOTCH1, KDR, CFAP36, DENND6A, LDB2, CPSF3, APOLD1, FZD4, RPL23, CELF2, RPL31, EPB41L3, SGK3, ZDHHC9, ARMC9, FLNB, EXOSC7, DUSP6, ARHGEF12, RWDD2B, CDA, CD63, MYO7A, YBEY, XPR1, STON2, RASSF9, DHRS3, TANC1, CDC34, NR5A2, TMEM9B, VSNL1, IPO11, NFAT5, FGD6, LNX2, EGFL6, TNFRSF1B, ACACA, ENTPD2, IFI35, PARD3, MAPK4, ANK3, MCF2L, ILF2, CYYR1, RPS6KL1, FOXG1, DENND2A, RAB27A, ETS1, EPHB1, CCDC88C, SOX18, MRPL43, NDUFAF2, CFL2, NRK, ANPEP, ST14, ACAD11, RPL14, C1QA, LMO2, RPL35A, ZCCHC24, GRPEL1, RERE, HOXD9, LAMB2, MAN1A1, CA8, SDCBP, FKBP1B, ARL6IP4, RPS28, MMD, NUDT14, SH3RF3, AKR1A1, MFAP1, ZNF706, ELL, SCOC, TBC1D8, ATP5F1D, MAGI1, RNF141, GRN, MAP3K4, TBC1D4, ANXA2, PIGT, JAG2, HOXA6, IL33R, BIN1, ABHD17B, NFATC1, HOXA7, RNF130, POMGNT2, ATP5MJ, SEC14L1, SVIL, LEPROT, RCAN3, GJC2, AMY1A, SEMA3B, CNR1, KLHL4, EGFL7, URM1, AKAP12, CYRIA, GSTT1, SZRD1, ZNF521, SCP2, B3GNT7, VCPKMT, F2RL2, LAMA4, LUZP1, CARD11, TSPAN14, IL6R, TNNC1, PROCR, INPP5A, DTNBP1, MARK3, STAB1, RTN4, CCND1, NFIB, NDUFB2, ARGLU1, PTCHD1, GNAI2, ACE, MARCKS, CAVIN2, TSPAN18, FABP5, SLC60A1, ARHGEF7, NUDT7, THSD1, FAM89A, MACF1, MT-CO3, PLK2, CEP85L, MT-ND3, TMEM63C, ST6GALNAC4, EIF3M, SLC12A7, NME3, ARHGEF9, THOC1, METTL21A, FLT4, DGKZ, ANKH, DLL1, RIT1, DRC8, DPM1, RNF11, RPL23A, MEF2C, PHLDA2, FLRT2, AHSA1, MT-ATP6, EXOC6, CHD7, PGF, IGFBP7, FEM1C, MT-ND5, DST, RFC5, GPM6B, FYN, CTTNBP2NL, CGNL1, CHRM3, ASAH1, TNFSF10, CPNE2, CD47, TOMM7, APOOL, RARRES1, TSPAN13, TMEM41A, TRPC1, ZNRF1, DDX6, PPP1R1C, SLC43A2, RAB7A, MIIP, KIAA0513, FAM32A, TSPAN12, SHE, ADAM10, PCBD1, HOXB8, CRYZL1, JCAD, MMRN1, PTPRM, HACL2, RPS26, GGPS1, ADA2, DIAPH2, ZDHHC20, RNF149, SAMD12, MICAL3, CR1L, RAB8B, EIF3I, FBLIM1, TUBB6, UGP2, NPM2, ACBD6, ULK2, NRP2, CD81, SPTBN1, GARRE1, STMN1, RALGPS2, PLXNA2, MFSD1, HVCN1, FNIP2, HECA, SASH1, AHR, LARGE1, MTSS1, HOXB7, TXNDC12, IGF1, HPRT1, SRGAP1, MEIS2, TMEM164, TLE1, NDUFA2, ZNF593, RASGRP3, FGR, SYS1, GOLM1, TXNDC5, KDM3A, NPL, SNX8, PALD1, SYNGR2, AP3S2

Column: 41536_2022_237_MOESM11_ESM.xlsx-Macrophages-gene
Caption: For scRNAseq analysis, we performed enzymatic dissociation of 9**4**  Supplementary data 4
Genes (847): LAPTM4A, MCOLN1, VCP, CCDC93, TMEM135, ZNFX1, SLC6A6, SLC4A7, XPA, RAB8B, SLC38A6, DCLK3, SLC25A22, EIF4A2, ATP6V1H, ANAPC1, ARHGAP18, PLAU, RIPK1, ITPR2, SDHA, MT-CO3, MT4, CTSZ, IL18R1, NUS1, LDHA, FGR, OAZ1, SLC35B2, ARHGAP45, MBNL3, BCAP29, HSPA5, TKT, MGAT3, PLSCR1, NFKBIZ, CLIP1, MMP15, MGST1, CORO7, PID1, CX3CR1, ELMO1, LY96, HLA-DMA, PLEKHB2, PLA2G4A, PLTP, MVP, PTPRJ, GNA13, HIPK3, SMAP2, ATP6V0C, TIPE1, SDCBP, HSP90B1, MFSD1, RASGRP1, WASHC5, PSAP, P2RY6, ARPC5, NR4A3, ACP5, RAB5A, NAPEPLD, C6orf62, PTPRA, LPCAT2, PRELID3B, MBP, PIK3CB, WDR1, SLC37A2, ACO1, FAP, CCDC88A, TMSB15B, RIPK2, CYBA, OGDH, RAC1, RNPEP, ECI2, SCD, MAFB, MTSS1, SLC16A7, SLC9A9, SCIN, PLIN2, TPM3, RAB7A, ATAD2B, CMTM3, IRF8, PMAIP1, SNX2, ATP6V1E1, TWF2, TLE4, TIMP2, GPR34, AZIN1, TPP1, RAC2, MVB12A, CYRIB, CTSA, NAGA, RAB11FIP4, SAT1, GALNT1, PEDS1, SLC17A5, AKAP6, LRRC8D, ARHGEF6, CUX1, LY86, TLR7, FOXG1, CD63, IL1B, PLBD1, LGALS8, GMIP, TNFRSF1B, SSR2, CTSV, FERMT1, FLOT2, AP1S2, AP2M1, MAP3K8, QSOX1, ACSL1, DNAJC19, TAGAP, OGFRL1, ATP1B1, PLIN4, ATP6V1C2, NCKAP1L, TLN1, ABCG2, SLC49A4, SMARCA5, RGS1, GINM1, KLF10, MMP13, CDV3, HDAC7, ANKRD44, TGFB1, SLC40A1, NPL, JUN, GNG5, GNPDA1, FTH1, CAPZA1, SLC45A3, ARHGAP27, TBL1XR1, ENTPD1, ATP6AP2, HIVEP3, DGKZ, SFXN1, RHOQ, IRF7, NMNAT3, RASGEF1B, DEF6, NUAK1, ST8SIA4, ARL6IP5, CD2AP, TUBB6, ARF6, ALDOC, MRPL33, GSTA3, MT-ND1, CLCN5, NPC2, LY6E, CD36, CADM1, YWHAZ, CD300LG, RCHY1, IFNGR1, BLTP1, PTGDR, NFKB1, SNX10, SLC24A4, NDFIP1, CLTC, SIAH2, CD48, ATP6V0D1, SLCO2B1, PDK4, PLK3, CREM, RELL1, AKR7L, LCP1, GRAPL, PAK2, DNAJA4, TMEM230, AP2S1, TBXAS1, GRN, ABCA1, RUBCNL, RGS18, CSF1R, NECAP2, GRK3, MAGT1, RAB32, FYB1, YWHAG, FBXO22, ATP11C, JUND, COX5A, AGFG1, CNN2, MCM5, C1QB, PHF20L1, HAVCR1, RNASET2, ARPC1B, MT-ND6, KLHL5, HYOU1, HINT2, CYFIP1, PPARD, PPARG, ARHGDIA, CITED4, DIAPH2, CELF1, CRYL1, CDC42, ASS1, LAMTOR3, CLIC2, RP2, GNPTAB, BTF3L4, DSTN, ENO1, DAZAP1, GLB1, SLK, ANXA5, ABHD12, RAB1B, CTSH, SLC43A2, CYB561A3, C1QC, PLEKHO1, IGF1R, PPP1R9A, SLC39A10, SERP1, ATP6AP1, ATP5ME, KTN1, ATP1A1, MRPS25, S100A4, STX7, NUP50, ATP6V1C1, C1QL2, WASHC2C, MEF2D, HSPB9, FABP3, SEC11C, OPTN, SPPL2A, PTPN6, MEF2C, WBP2NL, QKI, UBE2Q2, MAPK4, ACTR2, TMED10, SAMSN1, FES, FNIP1, MCF2L2, NEK6, PIK3AP1, DUSP7, LTA4H, RASAL2, DNASE2B, TBC1D5, METRNL, FAM120A, PTGS2, CD47, TMEM70, APPL2, ZDHHC21, GRB2, RAB3IL1, SQSTM1, ACTB, DNMT3A, S100A11, GNAI3, ZC3H12A, TBC1D14, HMOX1, WDR37, ATP6V0B, SLC15A4, GNG10, RAB29, AKR1B1, BTG2, AIF1L, MRPS33, USP36, SPI1, GNS, CD82, LPXN, HEXIM1, MERTK, CYBB, TTYH2, CD80, ACTR3, HCLS1, PGK2, ADAP2, S100A10, PRPF40A, RPS6KA1, TF, ANXA11, LIPA, HSPH1, IL18, CCR5, CORO1C, LIMK1, SLC23A2, RPA2, ARPC4, FGD4, AP3B1, COMTD1, P2RY13, ATP1B3, STK17B, FAM107B, DDX5, ALOX5AP, FCER1G, CCL4, TCIRG1, TMEM258, SLC66A1, EPS15, TRA2B, ERAP1, ABI3, IL15, ERP29, TMSB4X, MAPRE1, TIMD4, AOAH, EFHD1, CKB, AP3M1, RASSF2, SNX9, ARF1, BCL11A, CCR2, COX4I1, PARP4, AP2A2, SH3BGRL3, BZW2, HOPX, PNRC1, STAT3, IGF2BP3, CYTH1, KLF7, NRK, TSPAN3, STX12, ADSS2, C1QA, SEC14L1, IL10RA, TNIP2, SELENOT, ITGB5, CH25H, SPART, BIRC3, PEPD, CXCR4, SCAMP1, CLTA, TEF, HADH, GPR183, GPX1, UNC93B1, DPP7, SNX32, NADK, OXCT1, RNH1, RXFP1, ZYX, MAOA, MYLIP, RNASEK, ICOSLG, ACP2, ARHGAP15, WASF3, HTRA1, ZNF706, RAB5C, DENND1B, IL10RB, MT-ND3, LYN, ZFP36L1, ARL6IP1, EEPD1, COMMD1, CALM2, GSN, DDHD1, LAMTOR2, SPEN, IFNGR2, CD44, NRROS, PTTG1IP, ARSB, C12orf75, NUP88, PLPP7, NDUFB2, SDHB, HSPA2, OTULINL, GPX4, DERA, BTK, NFE2L2, TET2, RAPGEF1, CARD11, MAP3K1, FABP7, BNIP3, CASP8AP2, GNB1, MARCO, SLC1A4, ITSN1, MT-CYB, BRI3, SULT1B1, FBXW11, MICOS10, MCUB, WIPF1, SLC2A6, DOCK4, CNP, WAPL, RHOB, C4A, CAPZB, PTGER4, TMEM120A, HTR7, POLR2E, HBEGF, GLCCI1, SLC2A5, MAP7D3, QPCT, IMPA1, LCP2, HK1, ABCG1, MT-CO2, RAP1B, TALDO1, COTL1, HSP90AA1, CXCL8, SGK3, CTSD, GADD45B, GUSB, MTPN, FMNL1, LGALS3, THEMIS2, DUSP10, TTYH3, SWAP70, PLCG2, YWHAB, TM6SF1, TAPBP, ZEB2, ARHGDIB, SCARB1, STAB1, STBD1, CRIP1, SLC2A14, PACSIN2, SLC7A5, PSMD2, MYO9B, ARL4C, NECAP1, ATP6V1B2, PIK3CD, ACOX1, DUSP5, MYO1F, CCDC25, CYRIA, PRDX6, DOCK2, PWWP2B, LY75, GPI, STK10, NMI, DNAJA1, ST6GAL1, SCARB2, SKAP2, RNASEH2B, SLC25A6, SH3BP5, CAPZA2, CD83, TRAPPC2L, PRR5, IFNAR1, VAV3, SNX1, BMP2K, IRF1, BAG3, SRI, KLF2, KLHL6, RGS10, ATP6V0A1, MAPKAPK2, HIF1A, TMEM268, IGF2R, VDAC1, CYTH4, RAB27A, PIGK, VMA21, IL1R2, ANKRD13A, BASP1, IL2RG, DTX2, GNAI2, PLEK, APBB1IP, TMEM131, NPTN, ARHGAP12, KLF6, NUDT14, LITAF, ARHGAP17, HEXB, JAK1, ATP2B4, SERINC3, GXYLT1, VPS4B, TLR4, PTAFR, C3, IL6R, LAMP2, PRELID1, BCL2L10, TNIP1, PDLIM5, PIM3, RASGEF1A, ME1, HHEX, FKBP15, VAMP3, SGPL1, IGSF6, COX7C, BAG5, GATD3, HSPA8, RAB10, NR1H3, CDC42SE2, ITGB2, CTSB, CCDC88C, C9orf72, LRCH2, SARAF, MGST2, MT-ATP6, BATF3, M6PR, ZP1, RCAN1, ANXA6, RAB14, SECISBP2L, LGMN, ATP5PB, MYH9, DAPP1, DPH5, CWC27, TNFRSF21, B2M, RHOA, CNDP2, DUSP4, F13A1, FABP5, OSTF1, FAR1, CMKLR1, TMEM123, ZFAND5, MMP9, COXFA4L3, RAPGEF2, NET1, VMP1, NDUFB8, CSTA, FUT7, CHD7, PIP4K2A, TGFBI, MSN, IFRD1, PTBP1, NHLRC3, NCOA7, ARPC3, PLCXD1, BHLHE40, TMEM65, IRAK2, HES4, RAB20, GMPPB, BRD2, FOS, CDK5RAP1, CAB39, IQGAP2, ATP6V1D, TACC1, ADAM10, ACSBG2, NCF2, CARD9, PREX1, BTG1, MCL1, ELL, GPR137B, GM2A, EPB41L3, IGSF1, SCPEP1, JMJD1C, WDFY3, LFNG, UBL3, SNX5, RBBP6, COMT, LAMP1, ATP6V1A, AGPAT3, MITF, FABP4, TNFAIP8, LPAR6, RAN, ATP2B1, UQCRQ, VPS29, APLP2, BIN2, PIK3R5, CMIP, PPT1, TASL, ROCK1, S100A12, PTPRC, PGAM1, KCNMA1, ORAI1, UBR7, CSRNP1, SEC61A1, PPDPF, SLA, SIRPA, ARPC2, FGL2, S100A6, ATP6V0E1, DOCK8, PLEKHM2, CD164, G0S2, SPRED1, CDKN1A, NCOR2, STARD3NL, PGLS, ASAH1, TRAF3, PKIB, EVL, PLAC8, PLA2R1, MGAT4A, CD1B, TREM2, KLHL36, AXL, HK2, NDUFS2, C3AR1, NINJ1, REL, ANKRD11, ABCD2, CD74, FBRSL1, YPEL1, ITGAV, FOXN2, SIPA1L2, SLC4A2, TOMM7, RCSD1, ATP6V1G1, BLK, TNFRSF1A, CST3, PFDN6, DUSP1, MT-ND5, RBPJ, FCHO2, CANX, RBM24, HNRNPA3, INSIG1, SH3KBP1, TSC22D4, NFKBIA, CTTNBP2NL, RNASE6, HEXA, LAPTM5, MECR, ATF3, CTSC, CYB5A, CSF2RA, SMPD1, CACUL1, MPP1, RNF130, CTNS, CTSS, MT-ND4, CHMP4B, PNRC2, DDX3X, CSF3R, PGD, SGK1, WAS, ACAP2, PKLR, SYNGR3, USP25, HSPA4, EIF2B4, MRPL51, PACS2, MT-CO1, UPF1, ANXA1, NEURL1

Column: 41536_2022_237_MOESM11_ESM.xlsx-Granulocytes-gene
Caption: For scRNAseq analysis, we performed enzymatic dissociation of 9**4**  Supplementary data 4
Genes (500): EIF2B4, CCDC125, FKBP1A, PSMD13, MYO1G, GMEB2, EI24, CENPP, LAP3, POLA1, SURF6, UTP23, TAL1, EMB, CNTRL, MYO1F, PLA2G4A, CHSY1, NDUFB2, TSKU, MYB, ALYREF, ARFGEF2, AMFR, ENO1, SEC11C, DTD2, TFDP1, ADORA2B, BUD23, MRPL28, SYNE1, ANXA1, DOCK11, NPM3, NIP7, PGAM1, TMEM258, WDR53, TNFAIP8, HAUS1, PDIA4, NUCLEOLIN, PGLS, MLEC, NOL11, MTAP, TMEM223, SDF2L1, TDRD7, ARSB, ATP5MC3, PGD, MCAT, KDSR, NAXD, PIGBOS1, MTFP1, UNG, GMDS, RAB27A, BRD2, PNPT1, RAG2, PKLR, HHEX, SERBP1, CANX, SNRPE, TMED2, RAN, AK4, ANAPC4, SMARCD2, FBXL5, HOPX, MRPS2, PPP6R2, SEC23B, PPIG, RPL4, NFIL3, SERP1, HTD2, VCP, ANAPC13, HSP90AA1, PTPN6, CORO7, ARPC1B, PIN1, DIAPH2, TMCO6, MGST1, RPL14, NPB, RAVER2, FTL, GSTO2, ACP5, RFC3, GOLIM4, THOP1, CTIF, HMGB1, CCT7, MCM5, XPOT, TM6SF1, NUCB2, LECT2, PFDN6, GRK2, SGO1, NCKAP1L, MANF, GRPEL1, HSP90AB1, ATP6V1D, RBMX2, LLPH, B2M, SRPRB, CSNK2A2, PSMD7, USP22, MICOS13, GUSB, IL1R2, LRRC61, HPF1, SCLT1, CORO1C, CCDC88C, HDLBP, PCBD2, ATAD3A, KPNB1, NOC2L, FGD4, MGST2, MLKL, PAK2, RBBP4, WDR43, CDCA7L, ASNS, TEX30, TMEM230, PPIB, ANP32B, MVD, IL5RA, FASTKD4, IPO11, CHST13, U2AF2, TAGAP, PDHA2, DNMT3A, DOCK8, CCDC137, FTSJ3, RPL17, TFAP4, CAPZA1, CLTA, CCND3, SBNO1, RAB11FIP4, POLR3B, ITGB2, CST7, HSPH1, LPCAT3, RAC2, AP5S1, SNRPD2, ADGRG1, RMDN1, ARFGAP3, S100A11, SYF2, RPS29, NHERF1, LY86, PMVK, ZDHHC13, DEFB4A, PGC, PEMT, RFC5, TARP, APBB1IP, CIB4, RRM1, UQCRHL, AP3S2, PLAC8, SMARCC1, WIPF1, PPP1R7, COX7C, CCT2, PES1, RPS6KA1, TGFB1, MT-ATP8, EIF4G1, TALDO1, CDV3, XPA, CYRIB, RBM19, BATF, PIGC, SKA3, FARSA, C17orf75, MTPN, CACYBP, RRS1, LSM1, XRCC6, RFC4, ARPC3, DNAJC19, FAM120A, NSUN2, NUP214, KIAA0513, SNX20, AMPD3, MRPS21, EML3, NINJ1, PROK2, PPDPF, FKBP11, SPI1, LYG2, HCLS1, MRPS12, NT5C2, B4GALT7, LYZ, MMP9, RPLP0, NME2, ABRACL, PLSCR1, TOE1, BLMH, PDCD4, STK10, ALOX5AP, TMED3, SERTM1, CD3D, COQ3, PPIL1, STOM, HMGCS1, TSPO, TIMM10, RPN1, RPL13, EMG1, DCTN1, TTC27, RGS14, EBNA1BP2, IQGAP1, MRPL34, ZNFX1, OTUB1, COMMD1, ITPR2, OGDH, SYTL1, ADGRG5, STOML1, UQCC5, LAMTOR2, C1orf35, FABP3, BPNT2, PFDN2, CTPS1, PPRC1, SEC61A1, LRRC45, MYH9, CENPX, ATP5ME, LMNB1, NOL8, DDX10, ARL6, CDK12, HIP1, SMARCA5, ACOT7, SOS1, MRPL16, SSRP1, SEPSECS, LONRF3, ETF1, POP5, PPP2R5A, TENT5A, ZFYVE19, PRKCA, MBNL1, PLIN2, RCL1, ZDHHC9, MRPS26, COLGALT1, HYOU1, PPA1, PSME4, RUVBL1, ARPC4, PAK1, PDRG1, B3GNT2, C1QBP, ERCC8, CHD7, CS, ODF2L, ARFGEF1, TRMT10C, RPL10A, DOCK2, ACOT8, LAPTM5, FDFT1, ALDOC, CUX1, CALR, THOC7, SYNC, FYB1, CDK8, GSDMA, CTSH, IL2RG, DBT, F13A1, AAAS, MRPL37, CDK5RAP3, LCP1, ASPG, SSR2, INTS13, PSMB6, SCO2, ARHGAP26, PSMD3, BRCA1, RPL3, FOXG1, VPS16, CDT1, TCOF1, NDUFB7, SWAP70, TMEM214, CCDC12, UQCR10, CDK5RAP1, PPA2, ILF3, PTPRC, CD48, PALM, MGAT1, GEMIN5, PGK2, PSMA7, GPX1, RRP7A, WAS, MRPL51, NPEPPS, COPZ1, RSBN1L, TMEM171, TCP1, MYBBP1A, GEMIN6, ELOF1, CHTF8, LTA4H, VDAC1, SREBF2, DAZAP1, INTS2, DAPP1, NPM1, EXOSC10, EFHD2, NUP85, EBAG9, QSOX1, CEP128, SRPK1, VMP1, TNIP2, SH3KBP1, COMT, PARP1, ARHGDIB, CSF3R, PHB2, TMEM141, SRP68, PIP4K2A, UBR7, MST1R, TBL3, ACTR6, MDH1, PYGL, USP24, GLT1D1, BYSL, LYN, LRRC73, JAGN1, TOP2A, NBEAL2, DPP7, COXFA4L3, C4A, KARS1, SF3B5, FUT7, BATF3, CSE1L, CHUK, HSP90B1, CEP55, GABPB2, BIN2, NOP56, ARHGAP15, YIPF1, RPSA2, HNRNPU, RPS19, TUBA1B, LDHA, RPS2, CGGBP1, HMCES, PPP1R14B, NHP2, TF, FES, NUDC, GAPDH, EIF3D, GCNT4, SPCS3, CRIP1, CHEK1, NUP98, TKT, TWF2, AZIN1, PGP, NUP88, CCNH, HDAC7, RPLP1, S100A12, P4HB, CYB5R2, PRELID1, RPL19, SUCNR1, CLSPN, HPGDS, CD81, RPS21, CYBA, TTLL5, PAM, RPF2, RACK1, ENTPD2, EIF3G, LARS1, RUBCNL, BMP2K
